Gene lists read by software from the paper's tables and supplementary files (Rummagene). Names were converted to human gene symbols, whatever the organism studied; row order is not kept.

Genes (23): CD4, PTPRJ, CD33, HLA-DRB1, CD2, IL6R, SELPLG, ITGB2, CD74, CTLA4, LAT, FCGR1A, SPN, HLA-DRA, CD22, CD19, ICAM1, CD40LG, CR2, IL2RB, CD58, CD40, CR1
Column: 41467_2021_23792_MOESM9_ESM.xlsx-Figure_5d-protein

Paper: PMC8222282
